Gene lists read by software from the paper's tables and supplementary files (Rummagene). Names were converted to human gene symbols, whatever the organism studied; row order is not kept.

Genes (9): FAT3 FTO HERC1 MAN1A2 RIMS1 RYR2 SMARCA5 TTN TULP4
Column: 41467_2021_24975_MOESM5_ESM.xlsx-circPanel-LRS_human_brain-gene; 41467_2021_24975_MOESM4_ESM.xlsx-circPanel-LRS_primers-circRNA; 41467_2021_24975_MOESM4_ESM.xlsx-circPanel-LRS_final_oligos-circRNA
Caption: exon numbers (Supplementary Data 3). Nanopore sequencing of the libraries prepared by circPanel-LRS generated **4**  Supplementary Data 4

Genes (9): FAT3 FTO HERC1 MAN1A2 RIMS1 RYR2 SMARCA1 SMARCA5 TULP4
Column: 41467_2021_24975_MOESM5_ESM.xlsx-circPanel-LRS_SH-SY5Y_cells-gene
Caption: exon numbers (Supplementary Data 3). Nanopore sequencing of the libraries prepared by circPanel-LRS generated **4**  Supplementary Data 4

Genes (27): ABI2 ADGRL3 ANK2 ASAP1 CACNA2D3 CADPS2 CLASP2 CPEB4 DNM3 DTNA ERC1 FMN2 KCNMA1 KIF1B MEF2A MYO5A OCRL PLS3 PTK2 PTPRA PTPRD SH3GLB1 SLC43A2 SORBS1 TMEM245 TRRAP ZFYVE27
Column: 41467_2021_24975_MOESM17_ESM.xlsx-circNick_human_microexon_neural-GENE
Caption: sample, 19 out of 499 microexons were found in the reference list (Supplementary Data **16**)  Supplementary Data 16

Genes (71): ANKIB1 ARHGAP10 ARHGAP35 ASXL3 ATE1 ATF6 ATP13A3 ATXN10 BACH1 BMPR2 BPTF BTBD7 CCT4 CDK13 CDYL2 CHD2 CLASP2 COG2 CREBBP CSNK1G3 CTCF CYP2U1 DDX17 EIF4G3 EPN2 FAT1 FAT3 FNDC3B FNIP2 GIGYF2 GON4L HP1BP3 KANSL1 KATNAL2 KCNMA1 LONP2 MAN1A2 MAN2A1 MSANTD3 NSD2 PAK3 PAPPA2 PCLO PCNX2 PHKB PIK3R1 PKNOX1 PPP6R2 PRDM2 PRKACB PTN PTPRR RBM39 RIMS2 SEC31A SLAIN1 SMARCC1 SPECC1 SRPK2 SWAP70 TANC2 THSD1 TNIK TRIP12 TULP4 UNC80 VWA8 ZDHHC21 ZMYM4 ZNF236 ZNF713
Column: 41467_2021_24975_MOESM18_ESM.xlsx-circNick-LRS_Human_brain-gene
Caption: the long-reads versus the short-reads datasets in human and mouse brains, respectively (Supplementary Data **17**)  Supplementary Data 17

Paper: PMC8355340
